Paper: PMC10799059 (part 3 of 4)
Source: Rummagene, which extracts columns of genes from supplementary tables. Genes are given as human symbols even where the study used another organism, and not in the table's order.

Column: 41598_2024_51681_MOESM3_ESM.xlsx-Supplementary_Table_2-Unnamed_60
Genes (25): BTBD3, BUB1B, CCNE2, CDK1, CDKN1C, CH25H, CREM, CSRP2, DMTN, DSP, FLT4, GCH1, GINS1, GPRC5B, HMGB2, MCM6, MYBL2, NDC80, PDLIM3, PEG10, SMAGP, SMC4, TK1, TOP2A, UBE2C

Column: 41598_2024_51681_MOESM3_ESM.xlsx-Supplementary_Table_2-Unnamed_61
Genes (140): ADRM1, AK4, ANO1, ANXA6, AP2S1, ARL4C, ARPC1A, ATF5, BCAT2, BLVRB, BMP7, CCND1, CCND2, CD44, CKB, CLDN3, CLDN7, CLPTM1, CLU, CNOT3, COL4A2, COPS6, COTL1, CTDSPL, CTNNA1, CTSB, CYP51A1, DDAH1, DHRS2, DKK4, DNAJC2, EDAR, EGFR, EHD4, EIF2S1, EIF3K, EPAS1, ERCC1, ETHE1, F12, FAM171A1, FOXJ2, FOXN3, FTL, GABARAPL1, GPD1L, GPI, GRK6, HOXB6, HSPA4, HSPB1, IFITM2, IFITM3, IGFBP3, ITM2B, KDELR2, KLK6, KLRC1, KRT13, KRT23, KRT5, KRT81, LAMC2, LCN2, LSM14A, MALL, MAOB, MEPCE, MRPL35, MT1E, MYL6, NAPG, NELL2, NFE2L3, NMI, NOP53, NOTCH2, NSMF, P4HA2, PDE4D, PDGFC, PDIA6, PDLIM4, PFN2, PLOD3, PON2, PPIC, PRMT1, PSMB9, PSMC2, RABAC1, RAP1GDS1, RBM42, RCN1, REEP5, RINT1, RPS19, RRAS, S100A11, S100A2, S100A3, SAA1, SCRN1, SDC4, SERPINE1, SLC2A1, SLC2A3, SLC2A4RG, SLC48A1, SLCO3A1, SOD1, SPANXA1, SPATS2L, SPINT2, ST14, STXBP6, TACSTD2, TBC1D4, TBC1D9B, TGM2, TIMP2, TMED10, TNFAIP2, TNFRSF6B, TNIP1, TNNT1, TPM1, TPT1, TRAPPC6A, TRIB2, TRIM29, TRIP6, TSEN34, TUBB2A, TUBB2B, TXNL1, UBE2M, VAMP3, WIPI1, YES1

Column: 41598_2024_51681_MOESM3_ESM.xlsx-Supplementary_Table_2-Unnamed_62
Genes (200): AARS1, ACD, ADA, ADK, AK6, AKR1B1, AKR1C1, AKR1C3, AMIGO2, ANAPC5, AQP3, ATMIN, ATP5MC2, ATP6V0D1, AZGP1, BAG1, BICC1, BORA, BRD7, BTBD3, BTF3, BTG1, CADPS2, CARD10, CARS1, CAT, CAVIN3, CBFB, CD24, CDK1, CDKAL1, CDKN2A, CDKN2C, CEMIP2, CENPN, CEP15, CES2, CHGB, CIAO2B, CLEC11A, CMC2, CNN3, COG4, COLGALT2, COPZ1, CRIPTO, CSNK2A2, CST7, CTCF, CTSC, CUL4A, CYTL1, DAB2, DAZAP2, DDX19A, DDX19B, DDX50, DHODH, DNAJC9, DROSHA, EDC4, EFNB2, EIF4B, ELP5, EPHB2, EPRS1, EZH2, FGGY, FOXA2, FXYD6, FYN, FZD10, GABARAPL2, GALNT7, GCHFR, GCSH, GDF15, GLG1, GOT2, GPX2, GSE1, H4C3, HBE1, HLTF, HNRNPA1, HNRNPA3, HNRNPF, HOXC6, HUS1, IPO5, IST1, ITPA, JUN, KARS1, KDM4C, KIZ, LAMP1, LARP4B, LCK, LCP1, LMCD1, LRIG1, LSM7, LTA4H, MACROH2A2, MAGEB2, MAGED1, MARCKSL1, MCCC2, MCM3, MET, MFNG, MME, MON1B, MPHOSPH6, MRPL23, MRPS27, MTF2, MYB, NAE1, NARF, NAXD, NDUFS5, NIP7, NNT, OXCT1, PCCA, PDF, PDIA4, PEG10, PLAC8, PLEKHB1, PLIN2, PLLP, PLPP3, POGLUT2, POLD3, POLR2A, POLR2M, PPA1, PRCP, PRIM1, PRKX, PROM1, PRR13, PSMD7, QPRT, RAP2A, RBM47, RGL1, RNF126, SAR1A, SAT1, SEPTIN6, SERPINF1, SF3B3, SGCE, SKP2, SLC25A14, SLC35D1, SLC38A2, SNTB2, SPRY2, SYT1, TARS1, TCF12, TCF3, TERF2, TERF2IP, TESC, TFF3, THAP11, TIMM23, TM4SF1, TMED2, TMEM208, TNS3, TOMM70, TOR3A, TOX3, TPM2, TRAF5, TSR1, TUBB, TXNIP, TXNL4B, VARS1, VCL, VGLL4, VPS26A, VPS4A, VSNL1, WASHC2C, WDR59, WNK1, WWOX, XRCC5, ZBED1, ZMYND11, ZWINT

Column: 41598_2024_51681_MOESM3_ESM.xlsx-Supplementary_Table_2-Unnamed_63
Genes (58): ABLIM1, ACADSB, ACTG2, AGRN, ASPA, CA12, CHRNA5, CNN1, CPM, CPN1, DLG3, F10, FCAR, FXN, GP1BA, GREM1, HLA-DPB1, HNRNPF, INPP5E, JMJD1C, KCNAB1, MAOB, MAP1B, MAPRE3, MOS, MT3, MYH11, MYL2, MYLK, NCAPH, NOS2, NR2F2, NR4A1, P2RX1, PBX2, PCDH11X, PDE6A, PGK1, PLP1, PRKG2, PRSS53, PTN, RAB30, RANBP3, RBM5, REL, RNASE4, ROR1, RORB, RUNX1, SLC10A3, SPA17, STAC, TAL1, VAPB, ZNF148, ZNF212, ZNF646

Column: 41598_2024_51681_MOESM3_ESM.xlsx-Supplementary_Table_2-Unnamed_64
Genes (65): AKAP8, APLNR, ARPP19, BIRC5, BPTF, CAND1, CANX, CDK2AP1, CENPX, CHD2, COL1A1, COL1A2, COX6B1, COX7A2L, COX7B, DHPS, EIF3K, EIF4E2, ELF4, ETV2, FASN, FBLN2, GPI, GPN1, HNRNPAB, HNRNPU, HOXA2, ITPA, KPNA6, LMNB1, MAD2L1, MSX2, NDUFA1, NHP2, NOTCH3, NUP62, P4HB, PCNT, PFDN6, POM121, PRMT1, PSEN2, PTTG1, RAB5C, RALGPS1, RBM42, SNRPF, SPEN, SRGAP2, STIL, TDG, TENT4A, TMEM147, TMPO, TRIM37, TSLIG3A, UBAC1, UBN1, UPF2, UPK1A, URI1, VAV2, VPS13B, WDR37, ZFC3H1

Column: 41598_2024_51681_MOESM3_ESM.xlsx-Supplementary_Table_2-Unnamed_65
Genes (5): CXCL8, FGF5, RAB4A, RELB, TDO2

Column: 41598_2024_51681_MOESM3_ESM.xlsx-Supplementary_Table_2-Unnamed_66
Genes (102): ADAM23, ADD2, ADGRE1, ANKRD6, ARNT2, AS3MT, BCL2, CD200, CECR2, CENPV, CLDN10, CLDN11, CLDN3, COL22A1, COL9A2, COL9A3, CRABP1, CRACD, CXCL5, CYP24A1, CYP4X1, DAPL1, DLX1, DLX2, DMD, EDAR, ERP27, FABP6, FDCSP, FGF19, FRAS1, FRZB, GABRP, GARIN5A, GPC4, GPR158, GPR27, HOXD13, HPGD, HSPD1, IL13RA2, IL17RD, LAMA1, LEMD1, LGR5, LGR6, LIFR, LSAMP, LTO1, MAP7D2, MOXD1, MYB, MYCN, NLGN4X, NLRP7, NPTX2, NRCAM, OCA2, ODAM, OLFM1, PABPC4L, PARM1, PCDHB2, PCOLCE2, PEG10, PENK, PLCB4, PON3, POU2AF3, PPFIA1, PRAME, PRRX1, PTX3, RASGEF1A, RBP7, RNF150, RSPO3, SBSPON, SELE, SFRP1, SHISA2, SLC35F3, SOSTDC1, SPIB, STAR, STXBP6, SVIP, SYNPO2, SYT13, TCIM, TMEM108, TMSB15A, TNFRSF11B, TSPAN2, TSPAN8, TSPYL5, UCHL1, VASH2, ZIC2, ZNF483, ZNF704, ZNF711

Column: 41598_2024_51681_MOESM3_ESM.xlsx-Supplementary_Table_2-Unnamed_67
Genes (50): ARHGEF26, BBOX1, BCHE, BEX1, CALML5, CDKN2A, CDKN2B, CLIC6, CNTNAP2, COCH, COL11A1, COL21A1, COMP, CSAG3, CT45A3, EIF1AY, ELF5, EYA4, GAGE1, GPC3, GTSF1, HLA-DQA1, HPS3, IGSF11, LRRC17, MAGEA10, MAGEA11, MAGEA2, MAGEA4, MAGEA9, MFAP5, MUC15, NLRP2, NRN1, NRXN3, OGN, OMD, PLAAT1, PNMA8A, PRSS21, PTH2R, SFRP4, SOST, SPESP1, SYT1, TP53TG3, UGT8, USP9Y, ZIC1, ZNF738

Column: 41598_2024_51681_MOESM3_ESM.xlsx-Supplementary_Table_2-Unnamed_68
Genes (108): ABCA12, ADGRF4, AIM2, ALOX12B, AMDHD1, AMFR, ARL14, ASPRV1, CALB1, CALB2, CCNA1, CDA, CDSN, CNGB1, CNTN1, COL4A6, CPT1A, CRCT1, CWH43, CXCL11, CYP27B1, DEFB4A, DKK1, DNAH17, DSC1, DSC2, DSG1, ERAP2, EREG, FABP4, FLRT2, FLRT3, GAL, GPR39, H2BC4, H4C8, HLA-DRB4, HMGA2, HORMAD1, HOXA9, HSD17B2, IGFL1, IL12RB2, IL19, IL24, IL33R, IL36G, IL36RN, KHDC1L, KLK10, KLK5, KLK6, KLK7, KRT1, KRT75, KRTDAP, LCE3D, MGST1, MLIP, MMP13, MMP28, MT1M, MUCL1, NANOS1, NEFL, NEFM, NOS1, NRG1, OLR1, PAQR5, PCDH7, POPDC3, PRR9, PSPH, PTGS2, PTHLH, RDH12, REEP1, RGS20, RNASE7, RNF128, RRAD, S100A12, S100A7A, SACK1A, SDR9C7, SERPINA3, SERPINB4, SERPINB7, SLC2A1, SLC39A2, SLC6A14, SLC6A15, SLCO1B3, SLITRK6, SOD2, SPINK6, SPRR2G, STEAP1B, STEAP4, TCHH, TDO2, TFPI2, TNC, VEGFC, WFDC12, WFDC5, ZBED2

Column: 41598_2024_51681_MOESM3_ESM.xlsx-Supplementary_Table_2-Unnamed_69
Genes (33): ABI3BP, AGR2, AZGP1, BPIFA1, BPIFB1, BPIFB2, CCL19, CLU, DMBT1, ELAPOR1, FOLR1, HLA-DQA1, HLA-DQB1, IRAG2, KLRB1, LTF, MS4A1, MSMB, MUC5B, PIGR, PRH1, PROM1, PRR4, SCGB3A1, SLC34A2, SORBS2, STATH, TCN1, TF, TFF3, TMC5, TNFRSF17, ZG16B

Column: 41598_2024_51681_MOESM3_ESM.xlsx-Supplementary_Table_2-Unnamed_70
Genes (85): A2ML1, AADAC, ADGRF1, ADH1C, ADH7, AKR1C1, ALDH1A1, ALDH3A1, ALOX12, ALOX15B, CCDC190, CD177, CDH26, CEACAM5, CEACAM7, CEL, CES1, CLCA4, CP, CRNN, CXCL17, CYP26A1, CYP2C18, CYP2E1, DUOX2, ENDOU, EPHX3, FAM3B, FBN2, FGF13, FMO2, FMO3, GBP6, GDA, GPR15LG, GSTA1, HLF, IGF2BP3, IL1RN, IL36A, KLK13, KRT24, KRT31, KRT4, KRT78, LYLDT1, MAL, MRAP2, MSLN, MUC20, MUC4, NPR3, NTRK2, NTS, PADI3, PAX9, POF1B, PRSS27, RARRES1, RASSF9, RPTN, SACK1C, SCEL, SERPINB13, SLC60A1, SLC7A11, SLURP1, SLURP2, SOCS2, SPINK7, ST6GALNAC1, SUSD4, SYTL5, TGM3, TMEM45B, TMPRSS11B, TMPRSS11D, TMPRSS11E, TMPRSS2, UGT1A10, UGT1A8, UPK1B, VNN1, VTCN1, WNT2B

Column: 41598_2024_51681_MOESM3_ESM.xlsx-Supplementary_Table_2-Unnamed_71
Genes (55): ABCA8, ACTA1, ACTC1, ACTN2, ANK2, ANKRD39, APOD, CASQ2, CHGB, CHRDL1, CKM, CMYA5, CSRP3, CST1, CYP1B1, DCLK1, DDIT4L, DES, EEF1A2, ENO3, FHL1, HSPB3, IGF1, KLHDC7B, KLHL41, MB, MYBPC1, MYBPC2, MYH1, MYH2, MYL1, MYL11, MYL2, MYOT, NEB, NEXN, PDK4, PKIA, PLA2G2A, PTGIS, SLN, SMPX, STIMATE, SYNPO2, THBS4, TNNC1, TNNC2, TNNI1, TNNI2, TPM1, TPM2, TPM3, TTN, XIRP2, ZFPM2

Column: 41598_2024_51681_MOESM3_ESM.xlsx-Supplementary_Table_2-Unnamed_72
Genes (254): A4GALT, ABCB9, ABHD17A, ACTR3, ADAM15, ADAMTSL4, ADCY7, AGAP3, AHNAK2, AKIRIN2, ALDH16A1, ALS2CL, AMPD3, ANXA8, AP3D1, ARF1, ARHGEF12, ARPC5, ATG4D, ATP2B4, ATP5F1D, ATP6V1B2, AVPI1, BAIAP2, BAK1, BAP1, BCL2L1, BCR, BICD2, BSG, BTBD2, C1orf162, CACTIN, CAMK2D, CAMKK2, CAP1, CAPG, CARM1, CASP1, CCM2, CD177, CD209, CD300LF, CD44, CD58, CDCP1, CDKN1A, CENPT, CFAP251, CKMT1B, CLK3, CORO1C, COX6B2, COXFA4L2, DAPK3, DDA1, DENND1A, DMTN, DNM2, DOCK8, DOK2, DSC3, DSG3, DST, DUSP7, EHBP1L1, ENDOG, EPPK1, FAM53B, FARSA, FCER1G, FLOT2, FLYWCH1, FOSL2, FXYD3, FZR1, GAS2L1, GBP1, GBP2, GET3, GFOD1, GIPC1, GJB3, GNA15, GNLY, GTPBP1, GUK1, HELZ2, HES7, HK1, HRAS, HSD17B1, IFI16, IFITM1, IGSF3, IL18, IL18BP, IRF6, ITGB4, JPT1, JUP, KCNK1, KEAP1, KLF13, KRT17, KRT5, KRT6A, LAD1, LCP2, LMF2, LMNA, LRRC8A, LY6D, MALL, MAP2K2, MAP2K7, MAPK11, MAPK12, MAPKAPK2, MEF2D, MEGF11, MIER2, MKNK2, MMP28, MOB3A, MORC3, MPDU1, MPZL2, MRPL4, MTUS1, MUC1, MYCL, MYD88, MYO1E, MYO1G, NAA80, NAV1, NDRG1, NECTIN1, NECTIN4, NHSL3, NLRC5, NLRP1, NMRK1, NPM2, NUAK2, OGDH, OSTF1, PAFAH1B2, PALMD, PAX8, PCSK7, PDLIM1, PERP, PGAM1, PHLDA3, PITPNM3, PKM, PKP1, PKP3, PML, POLR2E, PPP2R1B, PRF1, PRMT2IP, PRODH, PROM2, PRRG4, PSD4, PSMB9, PTAFR, PTGIR, PTGS2, PTK2B, R3HDM4, RAB7B, RALGDS, RASSF5, RBM34, RDX, RGS14, RHOA, RHOF, RHOG, RHOV, RNF126, RNF19B, RNH1, RPS6KA4, RXRA, S100A11, S100A14, S100A16, S100A2, S100A6, S1PR5, SCAMP2, SCO2, SDC1, SECTM1, SEMA3F, SFN, SGMS1, SGPL1, SH3BGRL3, SH3GL1, SH3GLB2, SLAMF8, SLC16A3, SLC19A1, SLC27A3, SLC2A1, SLC6A8, SNX33, SPATA24, SPI1, SPRR1B, SPRYD7, ST6GALNAC4, STARD10, STPG1, STXBP2, TAGLN2, TAP1, TAP2, TBC1D10A, TBC1D2, TBC1D22A, TFEB, THOP1, TIRAP, TMEM259, TNFAIP8, TNFSF9, TNPO2, TOM1L2, TPM4, TRAFD1, TRAPPC1, TRIM29, TRIR, TSPAN14, TSPO, TUFT1, TXN, TYMP, UBAP2L, VASP, ZAP70, ZBTB7A, ZBTB7B, ZDHHC12, ZMAT5, ZNF750

Column: 41598_2024_51681_MOESM3_ESM.xlsx-Supplementary_Table_2-Unnamed_73
Genes (336): ABCB7, ABCD4, ABI2, ACACB, ACP1, ACVR1B, ACVR2A, ADAM17, ADAMTS9, AGFG1, AHI1, AKAP1, ALDH6A1, ALS2, AMZ2, ANG, ANKRD40, APBA2, APOLD1, APOOL, APPBP2, ARL16, ARL17B, ARMCX1, ARMCX3, ARMCX6, ASB3, ATAD2B, ATP9A, ATRX, ATXN3, B4GALT5, B4GAT1, BBOF1, BBS9, BDH2, BEND7, BEX1, BEX2, BEX3, BEX4, BEX5, BOC, BOLA1, BORCS5, BUD23, C14orf132, C18orf21, C1orf56, C2CD5, CADM1, CAND1, CAND2, CBFA2T2, CCDC43, CCNB1IP1, CCP110, CDCA3, CDK5RAP3, CENPS, CETN2, CHST10, CKAP5, CNPY2, COPS8, COX11, CREB1, CSTPP1, CTCF, CYB5R5, DCUN1D1, DDIT3, DDR2, DHX35, DHX8, DIS3L2, DNAJB11, DNAJC18, DNAL1, DPY30, DTX3, DTX4, DYRK2, DYRK4, E2F6, EDAR, EEF1B2, EFCAB11, EFHD1, ELP2, EMC1, EP400, EPC2, EPM2AIP1, ERCC8, ERVK3-1, ETV4, ETV5, FAM133B, FAM13B, FAM161A, FAM229B, FAM234B, FARP2, FASTKD2, FGF19, FIP1L1, FRZB, GABARAPL1, GAS7, GATC, GCAT, GEM, GGT7, GIGYF2, GLRX5, GNAS, GPHRB, GPR19, GPRASP2, GPRASP3, GPRC5B, GXYLT2, H2BC8, HEBP1, HIRIP3, HJURP, HNRNPH1, HNRNPUL2, HSD17B11, HSD17B12, IDH1, IFT43, IFT52, ILKAP, INO80D, IPO8, ISCA2, ITGA9, ITGB5, ITGBL1, JAGN1, JAM3, KAT14, KAT8, LAMA2, LCLAT1, LGR6, LMAN2L, LMLN, LMTK2, LNP1, LRP4, LRP6, LRRC23, MAGEE1, MAGEF1, MAGEH1, MAGI2, MARVELD2, MECP2, MEST, METTL21A, MFAP3L, MFF, MGA, MGP, MMGT1, MOB1B, MORN2, MPDZ, MPHOSPH10, MRPL1, MRPL44, MRPS35, MSH5, MSL2, MTA3, MTERF2, MTERF4, MTHFSD, MTNAP1, MUTYH, NAP1L5, NAT10, NAT9, NBR1, NDUFAF7, NDUFS1, NEK9, NKAP, NMT1, NOL9, NOP58, NUCLEOLIN, NUDT4, NUDT7, NUDT9, NUP107, NUP54, OSCP1, PABPN1, PAIP2B, PAPOLA, PARL, PASK, PDIA4, PDRG1, PDXDC1, PDZD11, PFKM, PGRMC1, PHB1, PHC1, PILRB, PKP4, PLCB4, PLEKHA5, PMS2, PNN, PPIG, PPM1D, PPWD1, PRCP, PRKD1, PRR3, PSMD1, PSMD10, PXDN, QPCT, RAD17, RASL12, RASSF8, RBBP6, RBM15, RBM25, RBMX2, RETREG2, RLIM, RMP64, RNF25, RPE, RPL22, RTF2, RXYLT1, SALL2, SALL4, SAXO6, SCFD2, SDAD1, SEC14L4, SEC62, SENP2, SEPHS2, SFMBT1, SH3BGRL2, SH3RF3, SHE, SLC11A2, SLC16A10, SLC22A17, SLC25A14, SLC25A33, SLC37A3, SMARCA1, SMIM10L1, SNED1, SNF8, SPATA7, SRSF6, ST13, STAG2, SUMO1, SUPT7L, SVIP, TAF1C, TAF9B, TAFA5, TCEAL4, TCEAL8, TCTN3, TFAM, TFDP2, THOC2, TIGD1, TIGD7, TMED8, TMEM128, TMEM18, TMEM201, TMEM97, TMLHE, TMT1B, TMX4, TP53BP1, TPST1, TRIP12, TSPAN6, TTC17, TTC5, TTLL5, TXNDC15, UBFD1, UPF3B, USP13, USP51, VBP1, VHL, VKORC1L1, VPS45, VSTM4, WDCP, WDR12, YARS2, YIPF6, YTHDC1, ZBTB14, ZBTB33, ZFP90, ZMYM3, ZMYND11, ZNF133, ZNF24, ZNF26, ZNF263, ZNF397, ZNF449, ZNF606, ZNF621, ZNF704, ZNF711, ZNF75A, ZNF764, ZNF789, ZNF92, ZSCAN26

Column: 41598_2024_51681_MOESM3_ESM.xlsx-Supplementary_Table_2-Unnamed_74
Genes (16): ANP32A, CCT3, CD8B, CENPF, CSPP1, H4C3, IPO9, JRK, LUC7L3, MCM3, SRRT, SRSF1, SRSF3, TGIF2, TMEM70, UCK2

Column: 41598_2024_51681_MOESM3_ESM.xlsx-Supplementary_Table_2-Unnamed_75
Genes (123): ABHD14A, ABHD5, ADAM12, ADAMTS2, ADCY7, ANAPC1, ANXA2R, AP1M2, ARF4, ARHGAP32, ARL8B, ATP6V0E1, B3GNT9, BEND3, BOK, BSPRY, C1QTNF3, CARD6, CCNF, CDC25C, CELF1, CHCHD10, CHMP2B, CMTR1, COL3A1, COL5A2, CPEB4, CPM, CPZ, CTSK, DENND1B, DNASE1L1, DPYD, DUSP3, E2F3, ECM2, EIF2S2, EMG1, ENTPD3, FANCI, FBN1, FUS, GALNT10, GLB1, GLT8D1, GLT8D2, GPR160, GPR161, HDGFL3, HEATR5A, IDS, IL13RA1, IMPDH1, IPO5, IRAK4, KDELR3, KNTC1, LIPH, LRRC15, MAFK, MAN2A1, MARCHF2, MFRP, MFSD8, MRM3, MXRA5, NAGA, NAT10, NBL1, NCAPG, NECTIN4, NPDC1, NR1D1, NSF, OCEL1, OLFML2B, ORC1, PAFAH2, PGLS, PHACTR2, POFUT4, POP4, PPIC, PRKCH, PRMT1, R3HDM4, RAB11FIP1, RAB3D, RAMP1, RPS15A, RPUSD2, S100A6, SH3BGRL3, SH3GLB1, SH3PXD2B, SIAE, SLC12A6, SLC44A2, SLITRK6, SNRPA, SNRPA1, SNX19, SNX24, SRPX2, SRSF2, SRSF3, STX12, SVEP1, SYTL2, TACSTD2, TEDC2, TLR2, TMPRSS4, TOM1, TRAK1, TRIP11, VAMP4, VAT1, VLDLR, YIPF2, YPEL5, ZNF286A, ZNF469

Column: 41598_2024_51681_MOESM3_ESM.xlsx-Supplementary_Table_2-Unnamed_76
Genes (111): AFAP1L1, AGPAT4, AJAP1, AJUBA, ANGPT2, APBB2, APLN, AREG, ARPC5L, ARRDC4, ASCC3, ASPRV1, BNC1, CARD10, CARHSP1, CAV1, CCDC85C, CDC42EP2, CDCP1, CDH22, CDKN1A, CDSN, CFAP251, CNGB1, CYP26B1, DEFB103B, DEFB4A, DEPDC7, DMKN, DNAJB5, DSG1, DUSP14, EHD4, ETS2, GDPD2, GJB2, GOLGA7B, GPR39, GPR68, H2BC4, H3-3B, HIF1A, HOMER3, IFFO2, IL1A, IL22RA1, IL24, IL36RN, IMPA2, IPPK, KCTD5, KLC1, KLK10, KLK5, KLK7, KLK8, KRT14, KRT16, KRT17, KRT6B, KRTDAP, LCE3D, LIMA1, LRFN4, LUZP1, LYPD5, MAP4, MAPK6, MMP1, NEDD4, NIPA2, NOCT, NRBF2, NRG1, NUMB, OXSR1, PAQR5, PDPN, PERP, PI3, PKNOX1, PLEK2, PPARD, PPP2R2C, PRR9, PSME3, PTGS1, PTP4A1, RAB31, RNASE7, RPS6KB2, RRAS2, S100A2, SACK1B, SDR9C7, SFN, SH2D5, SLC28A3, SPRR1B, SPRR2G, SPTLC1, SQOR, TEAD4, TNS4, TRAF3IP2, TTLL11, TUBA4A, TUBB6, USP15, WFDC12, WFDC5

Column: 41598_2024_51681_MOESM3_ESM.xlsx-Supplementary_Table_2-Unnamed_77
Genes (104): ABCC5, ABHD12, ACSS1, ALDH5A1, ANKH, ARHGEF26, ASB3, ASXL2, ATAD2B, ATRAID, BCL11A, C2CD5, CAPS, CHPT1, CLCA4, CLN3, CNPY3, COMMD7, CYP4X1, DIPK2A, DNAJC4, DZIP3, E2F5, EDEM2, EEIG2, EML4, ENPP4, ETNK2, EYA2, EZH1, FAM117A, FAM171A1, GATM, GGA2, GGT7, GLCCI1, GPD1L, GSTM4, HEATR5B, HEY1, IFT172, IGFBP5, IQCB1, JTB, KAT6B, KAT7, KRT13, KRT4, LBH, LEF1, LMO4, LPIN1, MAP2K6, MAP7D2, ME2, MECOM, MRPL33, MSI2, MYB, MYLIP, NCOA1, NPRL2, P4HTM, PASK, PBX1, PDCD4, PHF8, PIK3R3, PLCB1, PLCB4, PRKAR2B, RARB, SCPEP1, SERTAD4, SFT2D3, SIRAL2, SLC27A1, SMDT1, SOS1, SP4, SRSF7, SSBP2, SUOX, SUSD4, SYNPO2, TARBP1, TIFA, TMEM150C, TMT1A, TMTC2, TMX4, TRAF5, TRIM2, TSPAN6, UBL3, USP21, WBP1, ZBTB18, ZDHHC2, ZNF207, ZNF513, ZNF550, ZNF704, ZNF747

Column: 41598_2024_51681_MOESM3_ESM.xlsx-Supplementary_Table_2-Unnamed_78
Genes (377): ABCA12, ABHD5, ABHD6, ADAM12, ADAMTS14, ADAMTS15, ADCY7, ADGRF4, ADM, AFAP1L1, AGPAT4, AHNAK, AHNAK2, ALAS1, ALS2CL, ANKRD13A, ANKRD9, AP1M2, AP3S1, ARF4, ARHGEF37, ARL4D, ARL8B, ARLN, ARRDC4, ASPRV1, ATL3, ATP6V0D1, ATP6V0E1, B3GNT9, BACH1, BAK1, BICD2, BMP1, BNC1, BSG, BZW1, C1QTNF6, C1orf116, C6orf132, CA12, CALM1, CARD10, CARD6, CARHSP1, CASP4, CAVIN1, CC2D1B, CCDC85C, CCL24, CD36, CD44, CDC37, CDC37L1, CDCP1, CDKN1A, CDSN, CEMIP, CERS3, CFAP251, CISH, CLCA2, CLIP1, CNGB1, COCH, COL5A3, CORO1C, CPEB4, CPM, CRYBG2, CSNK1A1, CSNK1E, CWH43, DAPK3, DCBLD1, DCUN1D3, DDA1, DESI1, DHRS7, DLGAP4, DNAJB5, DOCK6, DSC1, DSP, DUOXA1, DUSP14, DUSP7, DYNLL1, EGLN3, EHBP1L1, EHD1, EHD2, ELL2, ELMOD2, ELOF1, EPPK1, ERAP2, EREG, ERO1A, EVI5L, FABP5, FAM114A2, FAT2, FAXDC2, FBLIM1, FBXO8, FEM1C, FHIP1A, FKBP14, FKBP15, FRMD6, FST, GALNT10, GAS2L1, GDPD2, GIPC1, GJB2, GJB6, GLIPR1, GM2A, GNA15, GNAI1, GOLGA5, GOLGA7B, GOLT1B, GPM6B, GPR157, GPR68, GRHL3, GSDMC, GSKIP, HACL2, HBEGF, HERC4, HES2, HIF1A, HMOX2, HOMER3, HPSE, HRH1, HSD17B1, HTRA1, HYCC1, IFFO2, IGFBP6, IGFL1, IGFL2, IL13RA1, IL1A, IL20RB, IL36RN, IMPDH1, INHBA, INPP4B, IPPK, ITPRID2, ITPRIP, IVL, JPT1, JUP, KCNK10, KCNK6, KCTD10, KCTD11, KCTD5, KDELR3, KLC1, KLC3, KLF10, KLF6, KLF7, KLHL18, KLK10, KLK11, KLK7, KLK8, KRT14, KRT16, KRT17, KRT5, KRT6A, KRT6B, KRT80, LCE3D, LDHA, LIMA1, LPAR5, LPCAT2, LRFN4, LRRC59, LRRC8C, LRRC8E, LRRFIP1, LTB4R, LUZP1, MAFB, MAFK, MAN2A1, MAP4, MAP7D1, MAPK1, MAPK6, MAST4, MCOLN1, MCUB, MEAK7, METRNL, MFAP3, MICALL1, MKNK1, MMP1, MMP10, MRC1, MRPL4, MSRB1, MTF1, MTPN, MTRF1L, MXD1, MYD88, MYO5A, N4BP1, NABP1, NACC1, NDEL1, NECTIN4, NGEF, NIPAL4, NLRX1, NPEPPS, NR1D1, NRBF2, NRG1, NT5E, NUMB, NUP50, OCEL1, ORMDL2, OSBPL10, OSTM1, OVOL1, OXSR1, P4HA2, PAM, PCDH7, PCSK7, PCYT1A, PDCD6IP, PDPN, PERP, PGGT1B, PHACTR2, PIP4K2C, PLAUR, PLBD2, PLEKHB2, PLEKHM1, PLIN3, PLS3, PNP, PPARD, PPIC, PPP1R1C, PPP2R5B, PRDM1, PRR9, PSD4, PSMD12, PTBP3, PTGFRN, PTGS1, PTHLH, PXN, R3HDM4, RAB10, RAB31, RAB38, RAB3D, RAB8A, RARS1, RCAN1, REEP5, RHOV, RIC1, RNASE7, RNF39, S100A2, S100A6, S100A8, SACK1A, SAR1A, SAR1B, SBDS, SDC1, SDCBP2, SDR9C7, SEMA4B, SERINC2, SFN, SGMS2, SH3BGRL3, SH3PXD2B, SHFL, SLAMF9, SLC27A4, SLC2A1, SLC30A4, SLC31A1, SLC31A2, SLC35F6, SLC38A7, SLC39A3, SLC44A1, SLC7A5, SLC9A1, SMIM12, SMTN, SNRK, SNX33, SPRR1B, SPRR4, SPTLC1, SQOR, STARD5, STK17A, STON2, STRN3, STX12, SYNPO, TANC2, TANGO6, TCP11L1, TES, TEX2, TICAM1, TINF2, TMCC3, TMEM154, TMEM40, TMEM79, TMSB10, TNFAIP1, TNS4, TOM1, TP63, TPM4, TRAPPC3, TREM1, TRIM7, TRIP11, TSPAN5, TTC39B, TTLL11, TUBA4A, TUBB6, TWF1, TXNDC17, UBAP1, UBE2A, UBE2L3, UBE2Q2, ULBP2, UPP1, USB1, USP15, VAMP3, VLDLR, WASL, WDR83OS, YIPF2, YIPF5, YKT6, ZBED2, ZC3HAV1, ZDHHC3, ZDHHC5, ZNF750

Column: 41598_2024_51681_MOESM3_ESM.xlsx-Supplementary_Table_2-Unnamed_79
Genes (238): ABHD12, ABI2, ACACB, ACSS1, ACVR2B, AGBL5, AGO2, AHCTF1, ALDH1A1, ALDH2, ANKRD46, ANP32A, ARHGAP19, ARHGEF26, ASB3, ATF7IP2, ATP2C1, ATP5F1A, ATP5MC2, ATP6V0E2, B3GALNT1, BCL11A, BCL7A, BOLA1, BTN2A2, C2orf68, C5, CABYR, CACYBP, CAPS, CBFA2T2, CCDC28B, CCDC74A, CCL19, CCT3, CCT7, CD8B, CENPF, CENPS, CENPV, CEP70, CGNL1, CHCHD6, CHD1L, CHPT1, CLASRP, CLDN11, COMMD7, CREB3L4, CSPP1, DDX17, DNMT3A, E2F5, E2F6, EARS2, ECHDC2, EEF1D, EFHC1, EIF3L, EMID1, EML4, EPB41, ERO1B, ETV5, FAM117A, FAM13B, FAM171A1, FARP1, FBL, FLVCR1, FRMD4A, FRZB, FUBP1, FZD7, GATAD2B, GCFC2, GCNT2, GFPT1, GINS1, GLCCI1, GMCL1, GNAS, GPR161, GSTM4, GTF3A, H1-10, H4C3, HNRNPLL, HNRNPU, HOXC9, IARS2, IFT122, IMMT, IPO9, IRF2BP2, ISYNA1, JRK, KLHL12, LBR, LGR6, LIFR, LIPT1, LMO4, LPIN1, LRP6, LRRC14, LTB, LUC7L3, MAN2A2, MAP2K6, MAP7D2, MAT2A, MCM3, MDH1, MDM4, MECOM, MED12, MEX3A, MGAT3, MSH6, MSI2, MSL2, MTMR1, MUTYH, MVB12B, MYB, MYCN, MYNN, NAP1L1, NASP, NCBP2, NCOA5, NCOR1, NEMP1, NEO1, NFYA, NINL, NONO, NOP53, NPB, NR2F1, NUCKS1, OARD1, OCA2, OGT, OPLAH, PARP1, PBX1, PDCD4, PHC1, PHKA2, PKDCC, PKP4, PLCB4, PNISR, POGZ, POLR2B, PPM1B, PSMB4, PTCH1, RABL2B, RBM39, RMI2, RMP64, ROBO1, RPIA, RPL17, RPL23, RPL35A, RPL5, RPS27, RPS7, SBK1, SCARA3, SEMA6A, SEPHS1, SFPQ, SFT2D3, SFXN2, SHROOM3, SIM2, SIRAL2, SLC25A6, SLC45A4, SLC5A6, SMC4, SMCHD1, SNCAIP, SNRNP200, SNRPE, SOS1, SPAG5, SPRY2, SRRT, SRSF1, SRSF3, SRSF6, SRSF7, STARD7, SYNPO2, TARBP1, TENT4A, TERF1, TFDP2, TGIF2, TGS1, TMEM70, TMEM97, TMPO, TNRC18, TNRC6C, TOMM20, TOMM70, TRA2B, TRAF3IP3, TRAF4, TRAF5, TRAPPC6A, TSPOAP1, TTLL4, UBE2T, UCK2, USP21, VARS2, WBP1, XPO1, ZBED5, ZBTB39, ZCCHC3, ZNF180, ZNF251, ZNF322, ZNF496, ZNF704, ZNF740, ZNF747, ZNF764, ZNF875

Column: 41598_2024_51681_MOESM3_ESM.xlsx-Supplementary_Table_2-Unnamed_80
Genes (119): AAK1, ABAT, ACOX1, AHR, ALDH3A2, APPL1, ARHGDIA, ATF2, BACE1, BCL6, BICD1, BIK, BTG1, CARD8, CAT, CCND2, CCNG2, CD44, CD82, CDC42EP3, CLSTN3, CMTM6, CORO2A, CREBL2, CROT, CSRP2, CYP2R1, CYP4V2, DZIP3, ECH1, ELK3, ELMO3, EPS8, ERAP2, FDXR, FMO5, FOSL2, FOXN3, FOXP1, FYN, GADD45A, GFPT1, GGCX, GLRX, GNG2, GPC4, GPR160, GPR88, GSN, HBP1, HERC4, HOXA3, IFITM1, IQGAP2, KDM5B, KLF6, KLF7, LGR5, LIMCH1, LITAF, LONP2, MAPRE3, MAST4, MBP, MECP2, MID1, MMP11, MXD4, MYLIP, MYO10, NDUFB8, NNT, NR1D1, NR2F1, NR5A2, NRP1, NUPR1, PCDHB16, PCMTD2, PDCD4, PIK3CA, PIM1, PKN2, PPP3CB, PRKAB2, PSMB9, PTMS, PTP4A3, PTPRG, RAB8B, RAD50, RASGRP1, RNF5, RUNX2, SCNN1A, SELENOP, SEPTIN3, SEPTIN6, SIN3B, SLC2A10, SMARCA2, SNTB1, SNX25, SSH1, TANK, TBX3, TGFB2, TRAK2, TRIM2, TRIM23, TRIP11, TSC22D3, U2AF1, UBR1, UTRN, VWA5A, ZFYVE16, ZNF277, ZNF780A

Column: 41598_2024_51681_MOESM3_ESM.xlsx-Supplementary_Table_2-Unnamed_81
Genes (6): C4BPB, CD55, INHBB, MAGEA2, SLC2A1, SNX5

Column: 41598_2024_51681_MOESM3_ESM.xlsx-Supplementary_Table_2-Unnamed_82
Genes (31): AKAP10, ARHGEF3, BCL3, CAMK2D, CDH17, CDKN1C, ELF3, ERO1B, ETS2, FOS, ITGA2, KIF13B, KLF10, KLF9, KMT2E, MACROH2A1, MAML3, MMD, MSX2, MT1E, MT1F, MT1X, MT2A, NF1, NFKBIZ, PDE4C, PKM, PPARA, RAB26, SNX5, TBC1D4

Column: 41598_2024_51681_MOESM3_ESM.xlsx-Supplementary_Table_2-Unnamed_83
Genes (158): ADAMTS5, ADORA1, AHNAK, AREG, ARHGAP26, ARID1B, ARID5B, ARL4C, ARRB2, ASCL2, ATRX, BCAM, BIN1, BOLA1, C9orf152, CACNA1I, CACUL1, CAMK2G, CANT1, CBL, CCL15, CDK13, CDK18, CDX2, CEBPA, CHRM1, CLDN2, CLDN3, CLDN4, CLOCK, CNOT4, CTSE, CUL4A, CYSLTR1, DAPP1, DDC, DGKD, DMPK, DUSP6, ENC1, EPB41L2, EPOR, EREG, EVI2A, FBXO2, FLNB, FN1, FOLR1, FSCN1, GAA, GDA, GSE1, HECTD1, HLA-DRB1, HNRNPD, HOXB5, HSPG2, HTATIP2, ID1, IER3, IFNGR1, IRF8, IRF9, ITGB4, ITGB5, KCNQ1, KIFC2, KLF13, KLF2, KLK1, KLK6, KRT13, KRT18, LGALS4, LIMK1, MAGI1, MDM4, MED6, MET, MINK1, MKLN1, MLXIP, MMP15, MSH5, MSLN, MSTN, MYH14, MYLK, MYO18A, MYO1A, MYOF, NAGLU, NASP, NECTIN2, NFAT5, NR4A1, NUMA1, OGFR, PACSIN2, PAPSS2, PCDH1, PGF, PIK3CA, PIP5K1A, PIP5K1B, PLAAT3, POU3F1, PPL, PRLR, PRSS3, PRSS8, PXN, RAB25, RAB27B, RAPH1, RBM5, RBMS2, RHOF, RIT1, RNF213, RRBP1, SEMA4G, SEZ6L2, SFXN3, SHB, SIGIRR, SLC6A20, SOX13, SOX9, SPAG9, SPEN, SPG7, SRPK2, STK17B, SULT1A1, SULT1A2, SULT1A3, TGFBR2, TIMP3, TNFRSF1B, TNFRSF21, TNFRSF25, TNFSF15, TNNC1, TNS4, TSPAN8, UBE2G2, USH1C, VASP, VDR, VEGFA, VIL1, VSIR, WNK1, ZFPM1, ZNF175, ZNF44, ZNF814

Column: 41598_2024_51681_MOESM3_ESM.xlsx-Supplementary_Table_2-Unnamed_84
Genes (16): BDNF, FBXO11, FHOD3, HMGN5, HOXD10, KITLG, LEF1, NFIB, NRXN3, PCDHB14, PLXNC1, RDX, SATB2, SH3BGRL, SOCS2, TOX3

Column: 41598_2024_51681_MOESM3_ESM.xlsx-Supplementary_Table_2-Unnamed_85
Genes (50): ACBD5, AK3, AMIGO1, ANKRD1, ARAP3, ARPP21, ATP6V1G2, CDCA4, CRIP1, CRISPLD2, DNAJC9, EFL1, GALK1, GRHL2, HIPK1, IVNS1ABP, JMJD8, KIAA0319L, LANCL2, LRPPRC, MGAT5, MOAP1, MTUS1, N4BP1, NOL7, NRDE2, PCF11, PDCD11, PDLIM1, PLPP5, PRUNE1, RPS3, RPS6KA4, SH3GLB1, SLC12A8, SPG11, SUPT7L, TACC1, TBC1D16, TMC6, TRIM33, TRMU, U2AF1, UBXN4, UGT8, WWTR1, YRDC, ZC3H12A, ZNF415, ZNF605

Column: 41598_2024_51681_MOESM3_ESM.xlsx-Supplementary_Table_2-Unnamed_86
Genes (106): ABL2, ADD2, ADGRL1, AKR1C4, ALDH3B1, ALDH3B2, AP1S1, ASPH, ATF2, BASP1, CALCOCO2, CCR3, CD247, CD37, CDH13, CDS1, CENPE, CES1, CHEK1, CHGB, CLCN7, COL4A5, COPA, CSF3R, CTRB1, CYTH3, DTYMK, EMD, ENO2, ENO3, EPB42, FANCC, FEN1, FUT8, FZD2, G3BP2, GABRE, GCFC2, GCLC, GCNT2, GPD2, GTF2H1, GTF2H4, GUCA2B, GYS1, HMMR, HOXB13, HSD3B1, IL2RB, IRF2, ITGA9, JOSD1, KCNQ1, KHK, KMT5B, LIMK1, LPL, LRP6, LTF, LY6E, MAP3K6, MATK, MDFI, MMP9, MVK, MYD88, NCAPD3, NEMP1, NFKB1, NR1D2, NUP205, PDK1, PITX2, PLA2G6, PLD2, PMAIP1, PRR3, PYGB, RAB28, RAB3A, RAB8A, RAD50, RFC5, RFTN1, RGS20, RHAG, RPA2, SART1, SELENBP1, SERPINB6, SLC20A2, SLTM, SPOCK3, SPP1, SPTBN2, STOML1, STUB1, TGOLN2, TRAP1, TSHZ1, UNC119B, USP12, VAMP3, VPS41, YES1, ZNF646

Column: 41598_2024_51681_MOESM3_ESM.xlsx-Supplementary_Table_2-Unnamed_87
Genes (144): ABCB9, ABHD15, ACTN2, ANXA11, ANXA9, ARHGAP27, ARHGAP4, ARHGEF1, ARL10, ATP6V0E1, AURKAIP1, B3GALT4, BORCS6, C12orf60, CACNA1I, CAMTA2, CCDC141, CCDC32, CCDC74A, CD247, CES4A, CFAP221, CISH, CLEC2D, COTL1, CRX, CRYBG2, CTLA4, CTNS, CYFIP2, CYLD, DNHD1, EFTUD2, EML3, EPN2, FAM107A, FCHSD1, FCRL1, FGD2, FGF11, FITM1, FMNL1, FUT5, GADD45B, GALNS, GATA2, GDPD5, H6PD, HLA-A, HLA-F, HPX, HSD17B1, IDS, ITGB3, KCNAB2, KCNG1, KCNK7, KCTD17, KIAA0513, LENEP, LIMD1, LIMS2, LRCH4, MAP2K3, MARCHF2, MCF2L, MSRA, NAA80, NAPSA, NCOR2, NEU3, NHLH1, NIN, NLRC5, NPIPB15, NSUN5, NUTM2F, OTULINL, PACSIN1, PARP15, PCNX2, PHYKPL, PITX1, PLAAT3, PLEKHF1, PLEKHM1, PLK3, POU6F1, PPARD, PPP1R9B, PRX, PTPRE, PWWP2B, R3HDM2, RAPGEF1, RASA3, RASAL3, RHEX, RPS6KA1, RRP1, RSPO1, RUBCN, SAP25, SFXN3, SHFL, SIDT2, SIGLEC7, SLC25A28, SLC39A3, SLC6A11, SMPD3, SPG7, SREBF1, STARD3, STK10, SUN2, SYDE1, SYMPK, SYT11, SYT9, TECPR1, TFEB, TMEM102, TMEM225B, TNFRSF18, TNFSF13, TNFSF14, TP53I13, TRAF3IP3, TSPAN33, TTLL3, UBE2O, USP35, UVSSA, VAV2, WBP1L, WDR81, WDTC1, ZBTB17, ZC3H10, ZDHHC14, ZFP42, ZFYVE28, ZNF710

Column: 41598_2024_51681_MOESM3_ESM.xlsx-Supplementary_Table_2-Unnamed_88
Genes (350): ABCA13, ABHD14B, ABLIM1, ADGRF1, ADH1C, ADIRF, ADSS1, AGBL2, AGR2, AHNAK2, AK7, AK9, AKAP14, AKR1C3, ALDH1L1, ALDH3B1, ALDH3B2, ALOX15, ANKRD35, ANKRD37, ANXA11, AQP3, ARMC2, ARMC3, ARSD, ASS1, ATP10B, ATP12A, B3GNT7, B9D1, BACE2, BANK1, BASP1, BBOF1, BCO2, BNIPL, BPIFB1, C11orf52, C11orf97, C19orf33, C1orf116, C1orf87, C6orf118, C7orf57, CABCOCO1, CAPN5, CAPN9, CAPS, CAPSL, CATSPERD, CC2D2A, CCDC17, CCDC181, CCDC190, CCDC74A, CCDC81, CCNO, CD19, CD55, CDH26, CDHR3, CES1, CETN2, CFAP126, CFAP161, CFAP184, CFAP206, CFAP210, CFAP251, CFAP263, CFAP276, CFAP299, CFAP300, CFAP43, CFAP45, CFAP47, CFAP52, CFAP53, CFAP90, CFAP95, CFB, CGN, CHD9NB, CHST6, CHST9, CIB1, CIMAP1B, CIMAP3, CIMIP1, CIMIP2B, CKB, CLDN10, CLDN23, CLDN7, CLIC3, CLIC6, CLXN, COBL, CR1, CR2, CRACDL, CRYL1, CSTB, CXCL1, CXXC5, CYP4B1, DAW1, DHCR24, DMKN, DNAAF1, DNAAF4, DNAAF6, DNAH10, DNAH12, DNAH2, DNAH5, DNAH7, DNAH9, DNAI1, DNAI2, DNAI3, DNAI4, DNAI7, DNAJA4, DNAL1, DNALI1, DNER, DRC1, DRC10, DRC11, DRC2, DRC3, DRC8, DRC9, DUOX1, DYNLRB2, DYNLT5, ECRG4, EFHB, EFHC1, ELF3, ELL3, EML6, ENKUR, EPB41L4B, EPPIN, EPPK1, ERICH3, ERICH5, EVA1C, EZR, FAM131A, FAM149A, FAM174B, FAM216B, FAM229B, FAM3B, FAM3D, FAM81B, FANK1, FBXO15, FCRLA, FKBP1B, FMO5, FOXJ1, FUT2, GCLM, GON7, GSTA1, GSTA3, H2BC21, HOATZ, HYDIN, IFT172, IFT54, IFT57, IFTAP, IL20RA, IMPA2, INAVA, KATNB1, KCNE1, KLF8, KLHDC9, KRT14, KRT4, KRT7, LCN2, LRG1, LRP11, LRRC10B, LRRC34, LRRIQ3, LTF, LZTFL1, MAP3K19, MDH1B, MGLL, MORN2, MORN3, MORN5, MS4A1, MS4A8, MSMB, MT1E, MUC1, MUC13, MUC16, MUC20, MUC4, MYO1D, NBEA, NEK11, NEK5, NMU, NQO1, ODAD1, ODAD2, ODAD4, OMG, OSCP1, P4HTM, PACRG, PAX5, PCP4L1, PDZK1IP1, PI3, PIAS3, PIERCE1, PIGR, PIH1D2, PLAAT2, PLCE1, PLCG2, POR, POU2AF1, PPIL6, PRDX1, PRDX5, PROM1, PRR15, PRR18, PRSS23, PSENEN, PTGR1, PTPRN2, RALGPS2, RASSF1, RBM24, RHOV, RIBC1, RIBC2, ROPN1L, RRAD, RSPH1, RSPH10B, RSPH3, RSPH4A, RSPH9, S100A9, S100P, SAA1, SAXO2, SCGB1A1, SCGB2A1, SELENBP1, SERPINB3, SERPINB4, SERPINB6, SERPINB7, SIX2, SLC16A5, SLC22A16, SLC22A4, SLC27A2, SLC2A10, SLC44A4, SLC60A1, SLPI, SMDT1, SMIM22, SMIM5, SNTN, SORBS2, SPA17, SPAG1, SPAG17, SPAG6, SPATA17, SPATA18, SPATA33, SPEF2, SPMIP6, ST6GALNAC1, STOML3, SYBU, SYNGR1, SYTL4, TACC2, TCEA3, TCL1A, TEKT1, TEKT2, TEX9, TFF3, TJP3, TLCD2, TMC4, TMC5, TMEM154, TMEM190, TMEM231, TMEM40, TMEM45B, TMPRSS4, TNFRSF13C, TNFRSF21, TNFSF11, TOGARAM2, TOX3, TPPP, TPPP3, TRAK1, TRIM13, TRIM7, TSGA10, TSPAN1, TSPAN6, TTC12, TTC21A, TTC29, TTC9, TUBA1A, TUBA4B, TUBB2A, TUBB4B, UBXN10, UPK1B, VILL, VPREB3, VPS37B, VTCN1, VWA3B, VWA5A, WDR13, WDR54, WFDC2, ZBBX, ZFYVE21, ZMYND12
